Source: Rummagene, which extracts columns of genes from supplementary tables. Genes are given as human symbols even where the study used another organism, and not in the table's order.

Genes (5): CAPRIN1, TNFRSF10B, CCL5, CASP2, ITGAV
Column: main.nxml--Pa

Paper: PMC8716869
